Paper: PMC5674743
Gene lists read by software from the paper's tables and supplementary files (Rummagene). Names were converted to human gene symbols, whatever the organism studied; row order is not kept.

Column: 12943_2017_739_MOESM4_ESM.xlsx-Table_S4-Table_S4_Common_genes_within_the_four_multigene_classifiers
Caption: gene lists (Bailey: 707 genes; Collisson: 62 genes; Moffitt’s “tumor”: 50 genes; Moffitt’s “stroma”: **4**)  Common genes between the four multigene classifiers (XLSX 14 kb)
Genes (62): BTNL8 MUC13 PRSS1 SPRR1B GPR87 TSPAN8 LY6D KRT14 TFF1 TWIST1 MYO1A VSIG2 CYP3A7 REG4 TFF3 CELA2B CLRN3 SPRR3 REG3A REG1A GPX2 AHNAK2 PLA2G1B ERBB3 PNLIP CAPN8 CTSE S100A2 SCEL GPM6B FAM3D CLPS LGALS4 TOX3 ATP10B GP2 KRT6C ANXA10 AIM2 CELA3B KRT6A CST6 AGR2 TMEM238L SPINK1 PLA2G10 PLS1 NT5E CELA3A SLC4A4 CTRB2 REG1B SACK1A CAV1 PRR15L LYZ CPB1 KRT17 ST6GALNAC1 CEACAM6 FN1 TNS4
